Gene lists read by software from the paper's tables and supplementary files (Rummagene). Names were converted to human gene symbols, whatever the organism studied; row order is not kept.

Genes (5): CD274 TIMP2 TWIST1 VIM ZEB1
Column: cancers-13-05989.nxml--Molecular
Caption: 0.11 expression were independent and significant prognostic factors for tumor recurrence in NMIBC patients (**Table 8**)  Univariate and multivariate Cox proportional hazards regression analysis for recurrent free survival (RFS) in NMIB patientsHazard Ratio (95% CI)PD-L1TWIST1TIMP2VIMZEB1

Paper: PMC8656875
